Gene lists read by software from the paper's tables and supplementary files (Rummagene). Names were converted to human gene symbols, whatever the organism studied; row order is not kept.

Genes (20): ALOX15, BBC3, CCL18, CD14, CD209, CDKN1A, CXCL1, CXCL8, CXCL9, FAS, IL6, MRC1, MYC, SESN2, TLR2, TLR3, TLR4, TLR7, TLR8, TNF
Column: cancers-13-00958.nxml--Gene
Caption: 2−(Ct(target)−Ct(βMG))) and normalized to the untreated or cytokine-treated controls. Primer sequences are presented in **Table 1**  List of the primers used in Q-PCR analysesβ-microglobulinCDKN1ASESN2FASBBC3TNFIL6IL8CXCL1CXCL9ALOX15MRC1CD209CCL18MYCCD14TLR4TLR3TLR2TLR7TLR8

Paper: PMC7956237
